Paper: PMC8246630
Gene lists read by software from the paper's tables and supplementary files (Rummagene). Names were converted to human gene symbols, whatever the organism studied; row order is not kept.

Column: NIHMS1610898-supplement-1610898_Source_Data_Fig_7.xlsx-Fig_7f-Related_to_Fig_7f_Sequence_identity_percentages_for_138_genes_adjacent_to_human_enhancer-like_ERVs
Caption: Source data for Figs. 1c,d,e,f,g,2a,b,e,3c,e,4b,e,f,5a,d,f,g,6a,b,**7b**
Genes (113): ABCB8 ABCC4 ACAA1 ACADL AKR1C3 ANKRD53 APOBEC3C ASIP ATAD3A ATE1 B4GALNT4 C11orf21 C5orf52 C8orf33 CATIP CFAP144 COL22A1 DCXR DENR DYNC2I1 FAH FAM110A FAM111A FANCA FGF21 FUT1 GPX6 GSTA3 IFNL2 KRABD5 KYNU METTL4 MROH1 MVB12A MX1 NELFA NEURL4 NUB1 OR52K2 PEX39 PGBD2 PLA2G5 PPA1 PPP1R15A RFK RRP7A RTEL1 RTL8C SCYL1 SDHC SERPINB9 SFXN3 SLC25A16 SLC25A44 SLC27A1 SLC28A3 SLC47A1 SYNE3 TAX1BP1 TEC TIMM50 TMEM141 TP53TG3 TRIM69 TUBGCP2 TVP23A VPS53 ZBTB8B ZNF138 ZNF195 ZNF20 ZNF208 ZNF420 ZNF429 ZNF431 ZNF433 ZNF439 ZNF486 ZNF493 ZNF506 ZNF587B ZNF614 ZNF627 ZNF66 ZNF669 ZNF670 ZNF675 ZNF676 ZNF678 ZNF680 ZNF682 ZNF69 ZNF708 ZNF709 ZNF714 ZNF718 ZNF724 ZNF726 ZNF727 ZNF728 ZNF729 ZNF736 ZNF738 ZNF763 ZNF823 ZNF844 ZNF846 ZNF85 ZNF90 ZNF92 ZNF93 ZNF98 ZNF99
